Paper: PMC8359362
Source: Rummagene, which extracts columns of genes from supplementary tables. Genes are given as human symbols even where the study used another organism, and not in the table's order.

Column: CYTO-100-409.nxml--Marker
Caption: compared the two subtypes of APLs with two subtypes of NPM1+ AML separately (Table **2**)  Differences in frequency of positive leukemic cells between studied subtypes of acute promyelocytic leukemia and NPM1+ acute myeloid leukemiaaCD2CD4CD11bCD11cCD13CD14CD15CD34CD36CD56CD64CD71CD117CD123HLA‐DR
Genes (12): ANPEP CD14 CD2 CD34 CD36 CD4 FCGR1A FUT4 IL3RA KIT NCAM1 TFRC

Column: CYTO-100-409-s002.docx-4-Marker
Caption: tube. Cells were incubated with the optimized Mab cocktails (Porwit & Rajab, 2015) (Table **S1**)  Appendix S1: Supplementary Information  Click here for additional data file
Genes (14): ANPEP CD14 CD19 CD2 CD34 CD36 CD38 CD4 CD7 FCGR1A FUT4 IL3RA KIT NCAM1
